Paper: PMC6081795
Gene lists read by software from the paper's tables and supplementary files (Rummagene). Names were converted to human gene symbols, whatever the organism studied; row order is not kept.

Column: 12863_2018_663_MOESM10_ESM.docx-0-mRNA_transcript_name
Caption: (ThermoFisher Scientific) (for a list of mRNA transcripts and TLDA probes see: Additional file **10**)  : Table S4. List of mRNA transcripts and TLDA probes. (DOCX 14 kb)
Genes (16): C1orf115, UGT2B17, CYP1B1, CDC42EP5, IFITM3, SLC7A7, PPIA, MOXD1, UTS2, TBC1D4, IPO8, UGT2B7, PLA2G4C, GAPDH, CHI3L2, S1PR4

Column: 12863_2018_Article_663.nxml--Gene_name
Caption: population differences in the mean transcription level were observed in three out of the 1**2**  Validation of the population-differentiating transcripts on B-cell lines using TLDA cardsU Mann Whitney/t-test*Genes with higher expression in ChineseUTS2**CHI3L2C1ORF115IFITM3PLA2G4CCDC42EP5Genes with higher expression in EuropeanUGT2B7CYP1B1MOXD1UGT2B17**SLC7A7S1PR4TBC1D4
Genes (10): TBC1D4, IFITM3, UGT2B7, PLA2G4C, MOXD1, CDC42EP5, S1PR4, SLC7A7, CHI3L2, CYP1B1
